Paper: PMC12847834
Source: Rummagene, which extracts columns of genes from supplementary tables. Genes are given as human symbols even where the study used another organism, and not in the table's order.

Column: 41419_2025_8297_MOESM1_ESM.docx-2-HECTD4
Genes (7): HERC2, USP7, USP34, SUMO1, UBA2, RANBP2, UBA1

Column: 41419_2025_8297_MOESM1_ESM.docx-3-KDM4A
Genes (7): HERC2, SUMO1, RANBP2, USP34, HECTD4, UBA1, USP7
